Source: Rummagene, which extracts columns of genes from supplementary tables. Genes are given as human symbols even where the study used another organism, and not in the table's order.

Genes (74): COL1A1, MMP2, NFKBIA, CASP8, NOS2, IKBKB, MAPK1, PLAU, HIF1A, ICAM1, PTGS2, IRF1, CDK2, MAPK14, MAPK8, ERBB2, MPO, VCAM1, HSPB1, MMP9, IL10, RUNX2, CASP1, IFNG, STAT1, PPARA, TP53, GSK3B, CASP9, NFE2L2, SOD1, PLAT, MET, SERPINE1, PARP1, AKT1, HMOX1, CHUK, MYC, HSPA5, ESR1, CASP3, IL4, MMP3, CCL2, BCL2L1, MMP1, BCL2, SPP1, E2F1, IL1B, CXCL10, EGF, CCND1, SELE, CAV1, EGFR, KDR, CDK1, AR, FOS, IGFBP3, CD40LG, CCNA2, BAX, NOS3, HSP90AA1, IGF2, IL6, PPARG, IL1A, CXCL8, CDKN1A, TNF
Column: Table1.docx-1-Table_S2_Core_targets_identified_from_the_PPI_network

Genes (5): INSR, TP53, CCND1, ERBB2, SERPINE1
Column: Table1.docx-5-Table_S6_Molecular_Docking_Result

Paper: PMC12549254
